Gene lists read by software from the paper's tables and supplementary files (Rummagene). Names were converted to human gene symbols, whatever the organism studied; row order is not kept.

Genes (81): AASS, ACAA1, ACAA2, ACADVL, ACAT1, ACSL1, ACTA2, ADH1A, ADH1B, ADH5, ALDH1A1, ALDH1L1, ALDH2, ALDH5A1, ALDH6A1, ALDH7A1, ALDH9A1, ALDOB, ANXA6, ATP5PD, BHMT, CAT, CBR1, CCT8, CMBL, CRYZ, CYP2E1, ECHS1, EEF1G, EHHADH, ENO1, ETFA, ETFB, ETFDH, ETHE1, FASN, GLUD1, GOT2, GPT, GSTK1, HADHA, HMGCL, HMGCS1, HMGCS2, HSD17B13, HSD17B4, HSPA9, HSPD1, IDH1, IDH2, LMNA, MCCC1, MDH1, MDH2, MSRA, MTHFD1, NDUFA10, NIT2, PARK7, PC, PCCB, PGK1, PPIA, PRDX5, PRDX6, QDPR, RDH16, RPS11, SARDH, SDHA, SLC25A3, SLC25A5, SOD1, SORD, SQOR, SUCLG1, TCP1, TGM2, TKFC, TST, UGP2
Column: mmc4.xlsx-CysLys_SAH_Orthologous_Enzymes-ensembl_id_AH_aclys; mmc4.xlsx-CysLys_SAH_Orthologous_Enzymes-gene_name_AH_aclys; mmc4.xlsx-CysLys_SAH_Orthologous_Enzymes-hsapiens_homolog_associated_gene_name

Genes (296): AASS, ABCD3, ACAA1, ACAA2, ACACB, ACAD8, ACADL, ACADS, ACADVL, ACAT1, ACAT2, ACLY, ACSF2, ACSF3, ACSL1, ACSL5, ACSM1, ACSM5, ACTA2, ACY3, ADH1A, ADH1B, ADH1C, ADH5, ADK, AGPAT2, AGXT2, AHCYL1, AK2, AKR7L, ALB, ALDH1A1, ALDH1B1, ALDH1L1, ALDH2, ALDH3A2, ALDH5A1, ALDH6A1, ALDH7A1, ALDH8A1, ALDH9A1, ALDOB, ANXA6, ASS1, ATOX1, ATP11C, ATP1A1, ATP5F1C, ATP5F1E, ATP5PD, BDH1, BHMT, BKGD, BPNT1, CA3, CALR, CAND1, CAP1, CAPZB, CAT, CBR1, CBS, CCT5, CCT7, CCT8, CDC42, CES3, CLTC, CMAS, CMBL, COPG1, COQ3, CPS1, CPT1A, CRYZ, CSAD, CSTB, CYP1A2, CYP27A1, CYP2A13, CYP2A6, CYP2A7, CYP2E1, CYP3A4, CYP3A43, CYP3A5, CYP3A7, CYP4V2, DARS1, DDC, DDX5, DGLUCY, DHRS1, DLAT, DNAJA2, DNPEP, DPYD, DPYS, DSTN, DYNC1H1, ECHS1, EEA1, EEF1G, EEF2, EHHADH, ENO1, EPRS1, ETFA, ETFB, ETFDH, ETHE1, FAH, FASN, FDX1, FMO5, FTCD, GALK1, GAS2, GBE1, GCHFR, GCK, GCKR, GCLC, GDI2, GIMAP4, GK, GK3, GLRX5, GLUD1, GLUD2, GLUL, GLYCTK, GNMT, GOT2, GPD1, GPT, GSR, GSTK1, GSTM1, GSTT2, GSTT2B, HACL1, HADHA, HDLBP, HGD, HMGCL, HMGCS1, HMGCS2, HNRNPL, HNRNPU, HSD11B1, HSD17B11, HSD17B13, HSD17B4, HSD3B1, HSD3B2, HSPA4, HSPA9, HSPD1, HSPH1, HTATIP2, IAH1, IDH1, IDH2, ILK, IMMT, INMT, IQGAP2, ISOC2, KHK, KYAT3, KYNU, LACTB2, LANCL2, LAP3, LCP1, LMNA, LRPPRC, LRRC59, MAT1A, MCCC1, MCCC2, MDH1, MDH2, MGST1, MMAA, MOCS1, MSRA, MTARC2, MTHFD1, MYH9, NAGS, NAPRT, NDUFA10, NDUFAB1, NDUFS1, NDUFS6, NDUFV1, NIT1, NIT2, NLRX1, NOP58, NUDT7, OAT, OPA1, PARK7, PC, PCBP1, PCCA, PCCB, PDHX, PGK1, PITRM1, PKLR, PLS3, PNPLA8, PPA1, PPIA, PRDX5, PRDX6, PRODH2, PSMC4, PSMC6, PSMD1, PSMD13, PTGES3, PTGR3, QDPR, RACK1, RDH11, RDH16, RIGI, RPL14, RPL24, RPL3, RPL30, RPL34, RPL4, RPS11, RPS17, RPS2, RPS27A, RPS8, RPUSD3, RRBP1, RTRAF, SACM1L, SARDH, SDHA, SELENBP1, SEPTIN7, SERBP1, SHMT1, SLC25A1, SLC25A13, SLC25A20, SLC25A22, SLC25A3, SLC25A5, SLC27A2, SLC27A5, SNU13, SNX6, SOD1, SORD, SPG7, SPTAN1, SQOR, SRP68, STIP1, SUCLA2, SUCLG1, SUGCT, TAOK3, TCP1, TGM2, TIMM50, TKFC, TOMM70, TPI1, TST, TUFM, UGDH, UGP2, UGT1A10, UGT1A7, UGT1A8, UGT1A9, UROS, VCP, VDAC1, VDAC2, VDAC3, VWA8, XDH, XPO1
Column: mmc4.xlsx-Murine_Orthologous_Enzymes-hsapiens_homolog_ensembl_gene; mmc4.xlsx-Murine_Orthologous_Enzymes-hsapiens_homolog_associated_gene_name

Paper: PMC11732177
